Source: Rummagene, which extracts columns of genes from supplementary tables. Genes are given as human symbols even where the study used another organism, and not in the table's order.

Genes (8): IDH2 ARAF PIK3CA KMT2A CREBBP SMARCA4 KRAS MAP2K1
Column: BLOODA_ADV-2025-019245-mmc1.pdf-0-Pathogenic

Genes (9): KMT2A NBN PDGFRB NOTCH2 PTEN FANCD2 IDH1 KRAS MAP3K1
Column: BLOODA_ADV-2025-019245-mmc1.pdf-3-Somatic

Genes (13): CUX1 BRCA2 SDHA KMT2C ZNF217 KRAS RET CDKN2A ATM HDAC7 SUFU DNMT3A PCLO
Column: BLOODA_ADV-2025-019245-mmc1.pdf-4-DNMT3A

Genes (5): ASXL1 EPCAM POLE MEN1 CDK11B
Column: BLOODA_ADV-2025-019245-mmc1.pdf-5-MAP2K1

Genes (13): MAST2 MAP2K1 SGK1 PTPRD KMT2C SMARCA4 ATM IL17RC FOS MST1 TPTE ZFHX3 AFF1
Column: BLOODA_ADV-2025-019245-mmc1.pdf-6-MAP2K1

Genes (16): FANCB ARAF KMT2A NF2 ARID1B TSC2 NF1 MAP2K4 BCLAF1 CREBBP SMO TP53 EGFR ATM PIK3CA MSH6
Column: BLOODA_ADV-2025-019245-mmc1.pdf-7-TCF3

Genes (14): ERBB4 BRCA1 ERCC6 APOB KRAS PLCG2 FH DNMT3A IDH2 POLD1 CHD4 APC MET TERT
Column: BLOODA_ADV-2025-019245-mmc1.pdf-8-TERT

Genes (6): KMT2C BRAF ATM FLT3 ARID1B KRAS
Column: BLOODA_ADV-2025-019245-mmc1.pdf-9-Unnamed_1

Genes (17): KMT2C PREX2 BRCA2 MN1 CBL CD22 BLM SH2B3 ERCC3 BRIP1 LRP1B CREBBP MED12 PTPRT ERCC6 NCOR2 MET
Column: BLOODA_ADV-2025-019245-mmc1.pdf-10-MED12

Genes (11): CYP3A5 NCSTN MAPK1 UGT1A1 KRAS MAP2K1 KMT2C VHL MYO18A NTRK1 KMT2D
Column: BLOODA_ADV-2025-019245-mmc1.pdf-11-FGFR4

Paper: PMC13543939
